Paper: PMC12194718
Source: Rummagene, which extracts columns of genes from supplementary tables. Genes are given as human symbols even where the study used another organism, and not in the table's order.

Column: HEM3-9-e70174-s001.docx-0-CD
Genes (6): CD34, CD36, CD44, GYPA, PTPRC, TFRC
